Gene lists read by software from the paper's tables and supplementary files (Rummagene). Names were converted to human gene symbols, whatever the organism studied; row order is not kept.

Genes (10): MELK, BUB1B, NEK2, ZWINT, KDR, DLGAP5, CEP55, EPCAM, ALDH1A1, CKS2
Column: ott-12-10057.nxml--Gene_Name
Caption: of the ten selected hub genes in ovarian serous adenocarcinoma and normal ovarian tissues35–38 (**Table 4**)  Expression Of The Ten Selected Hub Genes In Five Oncomine DatasetsFold ChangeEPCAMALDH1A1ZWINTBUB1BNEK2DLGAP5MELKCEP55CKS2KDR

Paper: PMC6877452
